Paper: PMC7578798
Gene lists read by software from the paper's tables and supplementary files (Rummagene). Names were converted to human gene symbols, whatever the organism studied; row order is not kept.

Column: 41419_2020_3100_MOESM6_ESM.xlsx-Foglio1-Unnamed_0
Caption: combined ML344/irradiation treatment became apparent (Fig. 6C, D, Suppl. Fig. 4A and Suppl. Table **1**)  Supplementary Table
Genes (15): ATG3 ATG7 ATG4B MAP1LC3B BNIP3L ATG4A ATG13 DDR2 ATG10 GABARAP LAMP1 RPS6KA5 ATG5 ATG12 MAP1LC3A
